Paper: PMC6756020
Gene lists read by software from the paper's tables and supplementary files (Rummagene). Names were converted to human gene symbols, whatever the organism studied; row order is not kept.

Column: 41388_2018_632_MOESM13_ESM.xlsx-Table_s1_log2_express_arrays-Unnamed_40
Caption: occurs in isogenically matched lines, we first examined expression changes in paired analyses (Table **S1**)  Kumar et al, NRAS BRAF Oncogene TABLES SUPPLEMENTARY
Genes (14): CCL2 CCL7 CDKN1A COPG1 CSF2RB CXCL1 CXCL8 ICAM1 IGFBP3 IL6 SAA4 TNFRSF11B TNFSF11 TP53
